Paper: PMC9929559 (part 3 of 6)
Source: Rummagene, which extracts columns of genes from supplementary tables. Genes are given as human symbols even where the study used another organism, and not in the table's order.

Column: NIHMS1870531-supplement-9.xlsx-Young_GTN_IPA-Unnamed_5
Caption: to the hallmarks of aging, such as protein homeostasis and senescence (Figure 6A and **Table S7**)
Genes (127): ACTB, ACTG1, ACVR1B, ADAMTS5, ADH1C, ADRA1A, ADRB2, AKAP1, AKAP12, AKR1B1, AKT1S1, ALDH9A1, ANXA5, ATF1, ATG14, ATR, AURKA, BCL10, BIRC3, BMAL1, BMP2, CALR, CASP8, CASP9, CDC25B, CDIPT, CDK6, CDK9, CDKN1A, CHRND, CHST12, CMPK2, COL15A1, COL4A1, COL5A3, COPS5, CP, CPT1A, CSTF3, CTNNB1, CXCL12, CYGB, DNAJA1, DNAJB14, DTX4, DUSP2, DVL2, E2F3, EBF1, EFNA1, EIF2B3, ELF1, ERBB3, EXT1, FADS1, FGF11, FGF2, FGFR1, FOXO1, FST, FYN, FZD4, GAB1, GCK, GEN1, GLI1, GNA13, GPAM, GRINA, GTF2H5, HIPK1, HK2, HYAL2, IFNAR2, IRAK3, JAK2, JAK3, KDR, LDLR, MAP2K2, MAP3K6, MITF, MPPE1, MRAS, NCK2, NMB, NOCT, NUDT18, OAT, PAK4, PDGFA, PFKP, PIK3CD, PIK3R1, PIWIL2, PLA2R1, PLCB4, PLCD3, PLK3, PNPLA3, PNPLA7, PPP1R14A, PPP1R3C, PPP2R2A, PPP3R1, PRKAR1A, PRKCD, PSMC2, RAC1, RDH14, REL, SALL4, SERPINE1, SLC27A3, SQLE, STAT5A, SUMO1, SYNJ1, SYNJ2, TAB1, TARS2, TM7SF2, TP53, TRAF2, XAB2, XDH, XYLT1

Column: NIHMS1870531-supplement-9.xlsx-Young_GTN_IPA-Unnamed_6
Caption: to the hallmarks of aging, such as protein homeostasis and senescence (Figure 6A and **Table S7**)
Genes (142): ACTG1, ACVR1, ADRA1A, ADRB2, AGT, AIP, AKAP12, AKAP13, AKR1B1, APEX1, APPL2, ARF4, ARHGAP6, ASAP1, ASXL1, ATG14, ATR, AURKA, BCL10, BHLHE40, BIRC3, BMP2, BRCA2, CASP8, CASP9, CCL11, CCRL2, CD27, CDC25B, CDC42EP2, CDKN1A, CHAC1, CHMP6, CHST12, COL15A1, COL4A1, COL4A2, COPS5, CP, CPLX2, CPSF6, CPT1A, CTBP1, CTNNB1, CXCL12, CXCL14, DLL1, DNAJA1, DNAJB14, DNAJB2, DUSP16, DVL2, E2F3, EDNRB, EED, EFNA1, EIF2B3, EIF5A2, ELF1, ERBB3, FGF11, FGF2, FGFR1, FMO2, FOXO1, FYN, FZD4, FZD7, GAB1, GADD45G, GCK, GLUL, GNA13, GRB10, GRINA, GTF2H3, HIPK1, HK2, HR, IFNAR2, IRAK3, IRF2, JAK2, JAK3, KDR, KPNA2, LATS2, MAFA, MAP2K2, MAP3K6, MBOAT1, MCL1, MITF, MPPE1, MRAS, MYO10, NCK2, NRIP1, NUMBL, PAK4, PARP4, PDE3A, PFKP, PGM3, PIK3CD, PIK3R1, PLA2R1, PLCB4, PLCD3, PNPLA3, PNPLA7, POLE, PPP1R14A, PPP1R3C, PPP2R2A, PPP3R1, PRKAA1, PRKAR1A, PRKCD, PRKCQ, PSMD14, RAB7A, RAC1, RAP1A, RDH14, REL, RHOBTB1, RPS6KA5, SLC27A3, STAT5A, SYNJ2, TAB1, TAF3, TARS2, TGFB3, TM7SF2, TNK2, TP53, TRAF2, VTN, YWHAE, ZNF830

Column: NIHMS1870531-supplement-9.xlsx-Young_GTN_IPA-Unnamed_7
Caption: to the hallmarks of aging, such as protein homeostasis and senescence (Figure 6A and **Table S7**)
Genes (114): ACVR1B, ADRB2, AKAP13, AKT1S1, APEX1, ASAP1, ATG4C, ATR, BCL9, BIRC3, BMP2, BRCA2, CASP8, CASP9, CCL11, CCRL2, CDC42EP2, CDK6, CDKN1A, CHRND, CIART, COL4A1, COL4A2, COL5A3, COPS5, CPT1A, CSTF3, CTNNB1, CXCL12, DHRS3, DLL1, DNAJB14, DNAJB2, DNAJB4, DUSP16, DUSP2, E2F3, EDNRB, EIF2B3, ELF1, FGF11, FGF2, FGFR1, FLVCR1, FMO2, FOXO1, FYN, FZD4, FZD7, G3BP1, GAB1, GABPB1, GADD45G, GNA13, GRINA, GTF2H5, IFNAR2, INHBA, JAK2, JAK3, JUNB, MAP2K2, MAP3K6, MC5R, MCL1, MITF, MMP14, MRAS, MYO10, NCK2, NFIL3, NRIP1, PAK4, PDCD4, PDE3A, PDE4B, PDGFA, PIK3CD, PIK3R1, PLA2R1, PLCB4, PLCD3, PNPLA3, PPID, PPP1R14A, PPP1R3C, PPP2R2A, PPP3R1, PRKAA1, PRKAR1A, PRKCD, PRKCQ, PSMC2, PSMD5, PTGES3, RAB7A, RAC1, RAP1A, REL, RHOBTB1, RHOJ, RPS6KA5, RRAS2, SDC4, TAF5L, TARS2, TIPARP, TP53, TRAF2, TXNRD2, UBC, UBE2H, VTN, WEE1

Column: NIHMS1870531-supplement-9.xlsx-Young_GTN_IPA-Unnamed_8
Caption: to the hallmarks of aging, such as protein homeostasis and senescence (Figure 6A and **Table S7**)
Genes (100): AGT, APEX1, ATF1, BCAR3, BHLHE40, CASP8, CASP9, CDK6, CDKN1A, COL15A1, COL4A2, COL5A3, CPT1A, CRY1, CTNNB1, CXCL12, CXCL14, DGKD, DHRS3, DNAJB2, DNAJB4, DNAJB9, DUSP2, DUSP8, EDNRB, FGF2, FGFR1, FMO2, FOXO1, FYN, FZD4, FZD7, GAB1, GCK, GNA13, GRB10, GRINA, HIF3A, IFNAR2, IRAK3, JAK2, JAK3, KDR, LDLR, MAF, MAP2K2, MAP3K6, MCL1, MRAS, MYO10, NCK2, NRIP1, PAK4, PDE3A, PDE4B, PDGFA, PDIA6, PDXK, PIK3CD, PIK3R1, PIM1, PLA2R1, PLCB4, PLCD3, PNPLA3, POLE, PPM1D, PPP1R14A, PPP1R3C, PPP2R2A, PPP3R1, PRKAA1, PRKAR1A, PRKCD, PRKCQ, PSMD14, RABGEF1, RAC1, RAP1A, RDH14, REL, RHOBTB1, RHOJ, RPS6KA5, RRAS2, SDC4, SMPDL3B, SRM, STAT5A, SUMO1, TAB1, TGFB3, TP53, TRAF2, TUBD1, UBE2J2, WNT5A, WWTR1, XDH, XYLT1

Column: NIHMS1870531-supplement-9.xlsx-Young_GTN_IPA-Unnamed_9
Caption: to the hallmarks of aging, such as protein homeostasis and senescence (Figure 6A and **Table S7**)
Genes (92): AKAP13, CASP9, CDC25B, CHRND, COL4A1, COL5A3, CRY2, CTNNB1, CXCL12, DNAJB4, DNAJB9, DPF1, DUSP8, DVL2, E2F3, EBF1, EDNRB, EFNA1, ELF1, FGFR1, FOXO1, FYN, FZD4, FZD7, GABARAPL2, GLI1, GNA13, HK2, IFNAR2, IL16, ITPK1, JAK2, JAK3, KDR, MAF, MAFA, MAP2K2, MAP3K6, MCL1, MMP14, MPPE1, MRAS, MUSK, MYO10, MYO1E, NCK2, NRIP1, PAK4, PDE3A, PDE4B, PDGFA, PIK3CD, PIK3R1, PIM1, PLCB4, PLCD3, PNPLA3, POLE3, PPP1R14A, PPP1R3C, PPP2R2A, PPP3R1, PRKAA1, PRKAR1A, PRKCD, PRKCQ, PSMD5, RAB7A, RABGEF1, RAC1, RAP1A, REL, RHOBTB1, RHOJ, RPS6KA5, RRAS2, S1PR3, SH3GL1, SLC27A3, SREBF2, SUMO1, SUV39H1, TAB1, TGFB3, THRA, TP53, TRAF2, UBE2S, VPS37B, WNT5A, WNT9A, YAP1

Column: NIHMS1870531-supplement-9.xlsx-Young_GTN_IPA-Unnamed_10
Caption: to the hallmarks of aging, such as protein homeostasis and senescence (Figure 6A and **Table S7**)
Genes (81): APEX1, CDC25B, CDK6, COL4A2, CPT1A, CTNNB1, DBP, DNAJB9, E2F3, EDEM1, EDNRB, ERBB3, FAAP100, FGF2, FKBP5, FOXO1, FYN, FZD4, FZD7, GABARAPL2, GLUL, GTF2H3, IP6K3, IRAK3, ITPK1, JAK2, JAK3, KDR, LATS2, MAP2K2, MAP3K6, MC5R, MMP14, MRAS, MYO10, NAP1L1, NEDD4L, NFIL3, NOCT, NR2C2, PAG1, PAK4, PARP4, PDGFA, PIK3CD, PIK3R1, PLCB4, PLCD3, PNPLA3, PPP1R14A, PPP1R15A, PPP1R3C, PPP2R2A, PPP3R1, PRKAA1, PRKAR1A, PRKCD, PRKCQ, PTGES3, RAB7A, RAC1, RAP1A, REL, RHOJ, RRAS2, SH3GLB2, SLC9A2, STAT5A, SUV39H1, TGFB3, THRA, TIPARP, TP53, TRAF2, WEE1, WNT5A, WNT9A, XAB2, XRN1, YWHAE, YY1

Column: NIHMS1870531-supplement-9.xlsx-Young_GTN_IPA-Unnamed_11
Caption: to the hallmarks of aging, such as protein homeostasis and senescence (Figure 6A and **Table S7**)
Genes (76): CDK6, CDKN1A, COL5A3, CTNNB1, DPF1, DUSP16, FAAP100, FGF2, FGFR1, FKBP5, FOXO1, FYN, FZD4, FZD7, GABPB1, GADD45G, GRINA, GTF2H5, INSIG1, ITPK1, JAK2, JAK3, KDR, LATS2, MAP2K2, MCL1, MMP14, MPPE1, MRAS, MSH6, MUSK, MYO10, NAP1L4, NOCT, NRBF2, PAG1, PAK4, PDE3A, PDGFA, PICALM, PIK3CD, PIK3R1, PIM1, PIP4P2, PLCB4, PLCD3, PPFIBP2, PPP2R2A, PPP3R1, PRKAA1, PRKAR1A, PRKCD, PRKCQ, PSMC2, PTGES3, RAC1, RAP1A, RCAN3, REL, RGS2, RHOBTB1, RPS6KA5, RRAS2, S1PR3, SDC4, SERPINE1, STAT5A, TAB1, TGFB3, TP53, TRAF2, TXNRD2, UCP3, VASP, WNT5A, YWHAE

Column: NIHMS1870531-supplement-9.xlsx-Young_GTN_IPA-Unnamed_12
Caption: to the hallmarks of aging, such as protein homeostasis and senescence (Figure 6A and **Table S7**)
Genes (71): CDK9, CTNNB1, DUSP2, DVL2, E2F3, FOXO1, FYN, FZD4, FZD7, GAB1, GADD45G, GNA13, GRINA, GTF2H3, HACD3, IFNAR2, IRAK3, JAK2, MAP2K2, MCL1, MMP14, MRAS, MSH6, NCK2, NOCT, NRIP1, PAK4, PDE3A, PDE4B, PDGFA, PDIA6, PIK3CD, PIK3R1, PLA2R1, PLCB4, PLCD3, PPFIBP2, PPP1R14A, PPP2R2A, PPP3R1, PRKAA1, PRKAR1A, PRKCD, PRKCQ, PSMC2, PSMD14, RAC1, RAP1A, REL, RHOBTB1, RHOJ, RPS6KA5, RRAS2, SEMA5A, SERPINE1, SMAD7, SPHK2, STAT5A, SUV39H1, SYNJ1, TGFB3, TIPARP, TP53, TRAF2, TRPM7, VASP, VTN, WEE1, WNT9A, XDH, YAP1

Column: NIHMS1870531-supplement-9.xlsx-Young_GTN_IPA-Unnamed_13
Caption: to the hallmarks of aging, such as protein homeostasis and senescence (Figure 6A and **Table S7**)
Genes (66): CDKN1A, CXCL12, DUSP7, EDNRB, EED, FZD4, FZD7, GLI1, GNA13, GTF2H5, HLF, INHBA, JAK2, JUNB, KDR, MAP2K2, MC5R, MMP14, MRAS, MSH6, MUSK, NEDD9, NR2F2, PAK4, PDE4B, PDGFA, PFKFB3, PIK3CD, PIK3R1, PLCB4, PLCD3, PPP1R14A, PPP1R15A, PPP1R16B, PPP2R2A, PPP3R1, PRKAA1, PRKAR1A, PRKCD, PRKCQ, PSMD14, PSMD5, RAC1, RAP1A, REL, RHOBTB1, RHOJ, RPS6KA5, RRAS2, SLC27A3, SMAD7, SMARCA2, SPHK2, SREBF2, STAT5A, SUV39H1, SYNJ2, TAB1, TAF3, TEC, TNFRSF21, TP53, TRIM24, UBC, YAP1, YY1

Column: NIHMS1870531-supplement-9.xlsx-Young_GTN_IPA-Unnamed_14
Caption: to the hallmarks of aging, such as protein homeostasis and senescence (Figure 6A and **Table S7**)
Genes (59): CTNNB1, DUSP8, EED, EIF2B3, ELF1, FZD7, GLI1, GNA13, JAK2, JAK3, MAF, MAP2K2, MRAS, MSH6, MYO10, NRIP1, PAG1, PAK4, PARD6B, PDE4B, PDGFA, PIK3CD, PIK3R1, PLCD3, PPFIBP2, PPID, PPM1D, PPP1R14A, PPP1R16B, PPP1R3C, PPP2R2A, PPP3R1, PRKAA1, PRKAR1A, PRKCD, PRKCQ, PSMD5, RAC1, RAP1A, REL, RHEB, RHOJ, RPS6KA5, RRAS2, SAFB, SCAP, SERPINE1, STAT5A, SUV39H1, SYNJ1, TAB1, TAF5L, TGFB3, TIPARP, TNK2, TP53, TRAF2, UBC, YWHAE

Column: NIHMS1870531-supplement-9.xlsx-Young_GTN_IPA-Unnamed_15
Caption: to the hallmarks of aging, such as protein homeostasis and senescence (Figure 6A and **Table S7**)
Genes (55): E2F3, EYA1, FGF11, FGF2, GADD45G, GLI1, GTF2H3, JAK3, LATS2, LNPEP, MAP2K2, MC5R, MRAS, MYO10, NRIP1, PARD6B, PDGFA, PFKFB1, PIK3CD, PIK3R1, PIP4P2, PLA2R1, PNPLA3, PPP1R14A, PPP1R3C, PPP2R2A, PPP3R1, PRKAA1, PRKAR1A, PRKCD, PRKCQ, RAB7A, RAC1, RAP1A, RCAN3, REL, RHOBTB1, RRAS2, S1PR3, SMPDL3B, SREBF2, STAT5A, STX4, SUV39H1, SYNJ1, SYNJ2, TAB1, TGFB3, TLE1, TP53, TRAF2, UBE2H, WNT5A, WWTR1, YWHAE

Column: NIHMS1870531-supplement-9.xlsx-Young_GTN_IPA-Unnamed_16
Caption: to the hallmarks of aging, such as protein homeostasis and senescence (Figure 6A and **Table S7**)
Genes (45): FGF2, FGFR1, FOXO1, GNA13, GTF2H5, HBP1, IRAK3, MAP2K2, MC5R, MRAS, NFIL3, PAK4, PFKFB3, PIK3CD, PIK3R1, PLCB4, PPP1R16B, PPP2R2A, PPP3R1, PRKAR1A, PRKCD, PRKCQ, RAC1, RAP1A, REL, RGS2, RHOBTB1, RHOJ, RPS6KA5, RRAS2, SLC12A2, STAT5A, SUV39H1, SYNJ2, TAB1, TGFB3, TGIF1, TLE4, TP53, TRAF2, UBC, UBE2J2, WNT9A, YAP1, YWHAE

Column: NIHMS1870531-supplement-9.xlsx-Young_GTN_IPA-Unnamed_17
Caption: to the hallmarks of aging, such as protein homeostasis and senescence (Figure 6A and **Table S7**)
Genes (45): FGFR1, FOXO1, FYN, JAK2, MAP2K2, MAP3K6, MMP14, MRAS, NOCT, NR1D1, PARD6B, PFKP, PIK3CD, PIK3R1, PLCB4, PLCD3, PPP1R3C, PPP3R1, PRKAA1, PRKAR1A, PRKCD, PRKCQ, RAC1, RAP1A, REL, RGS2, RHOBTB1, RHOJ, RPS6KA5, RRAS2, SALL4, SERPINE1, SH3GL1, SMPDL3B, STAT5A, SUV39H1, SYNJ1, TEC, TGFB3, TP53, TRAF2, UBE2S, VAPA, WNT5A, YAP1

Column: NIHMS1870531-supplement-9.xlsx-Young_GTN_IPA-Unnamed_18
Caption: to the hallmarks of aging, such as protein homeostasis and senescence (Figure 6A and **Table S7**)
Genes (41): FZD4, KDR, MC5R, MPPE1, MRAS, NR1D1, NR1D2, NRIP1, PIK3CD, PIK3R1, PLCB4, PLCD3, PNPLA3, PPFIBP2, PPP2R2A, PRKAR1A, PRKCD, PRKCQ, PTGES3, RAC1, RAP1A, REL, RHEB, RHOBTB1, RHOJ, RPS6KA5, RRAS2, S1PR3, SH3GLB2, SMAD7, SMARCA2, SYNJ1, SYNJ2, TGFB3, TP53, UBC, USP2, VASP, WNT9A, YAP1, YWHAE

Column: NIHMS1870531-supplement-9.xlsx-Young_GTN_IPA-Unnamed_19
Caption: to the hallmarks of aging, such as protein homeostasis and senescence (Figure 6A and **Table S7**)
Genes (40): FZD7, KLF9, MPPE1, NCK2, NR2F2, PDE3A, PER1, PFKFB1, PIK3CD, PIK3R1, PLA2R1, PLCB4, PLCD3, PPP1R14A, PPP3R1, PRKAR1A, PRKCD, PRKCQ, RAC1, RAP1A, REL, RHOBTB1, RHOJ, RRAS2, SALL4, SDC4, SMPDL3B, SNX9, SRP19, STAT5A, STX4, STXBP4, SYNJ2, TGFB3, TP53, TRAF2, USP21, WNT5A, YWHAE, ZBTB14

Column: NIHMS1870531-supplement-9.xlsx-Young_GTN_IPA-Unnamed_20
Caption: to the hallmarks of aging, such as protein homeostasis and senescence (Figure 6A and **Table S7**)
Genes (35): GAB1, GLI1, GNA13, MAP2K2, MRAS, PAK4, PDE4B, PER2, PIK3CD, PIK3R1, PLCB4, PLCD3, PNPLA3, PPM1D, PPP1R16B, PRKAA1, PRKCD, PRKCQ, RAB7A, RAC1, RAP1A, REL, RHOJ, RPS6KA5, S1PR3, SMAD7, SRP72, STAT5A, STXBP4, SYNJ1, SYT7, TGFB3, UBC, USP54, WNT9A

Column: NIHMS1870531-supplement-9.xlsx-Young_GTN_IPA-Unnamed_21
Caption: to the hallmarks of aging, such as protein homeostasis and senescence (Figure 6A and **Table S7**)
Genes (30): GLI1, GNA13, JAK2, MRAS, PAK4, PDGFA, PER3, PIK3R1, PLCB4, PPP1R14A, PPP1R3C, PPP2R2A, PRKAR1A, PRKCD, PRKCQ, RAP1A, RDH14, REL, RHOBTB1, RRAS2, STAT5A, SYNJ1, SYNJ2, TEC, TFEB, TGFB3, TP53, UBC, WEE1, WNT5A

Column: NIHMS1870531-supplement-9.xlsx-Young_GTN_IPA-Unnamed_22
Caption: to the hallmarks of aging, such as protein homeostasis and senescence (Figure 6A and **Table S7**)
Genes (29): GNA13, JAK2, MAP2K2, PDCD4, PDE3A, PIK3CD, PLCB4, PLCD3, PPP1R3C, PPP2R2A, PPP3R1, PRKAA1, PRKCD, PRKCQ, RAC1, REL, RHEB, RHOJ, RRAS2, SERPINE1, SLC12A2, SUMO1, SYNJ2, TAB1, TNFRSF21, TNK2, TP53, WNT5A, WNT9A

Column: NIHMS1870531-supplement-9.xlsx-Young_GTN_IPA-Unnamed_23
Caption: to the hallmarks of aging, such as protein homeostasis and senescence (Figure 6A and **Table S7**)
Genes (24): JAK2, LATS2, MAP3K6, PDE4B, PDGFA, PIK3R1, PLCD3, PPP1R14A, PPP2R2A, PPP3R1, PRKAA1, PRKAR1A, PRKCQ, RAC1, RAP1A, RRAS2, SMAD7, TEC, TGFB3, TP53, TSPAN4, WNT9A, WWTR1, YWHAE

Column: NIHMS1870531-supplement-9.xlsx-Young_GTN_IPA-Unnamed_24
Caption: to the hallmarks of aging, such as protein homeostasis and senescence (Figure 6A and **Table S7**)
Genes (22): JAK3, MMP14, MPPE1, PIK3CD, PLCB4, PPP1R3C, PRKAA1, PRKAR1A, PTGES3, RAB7A, RAP1A, RPS6KA5, RRAS2, SMARCA2, SYNJ1, TGFB3, TNK2, TP53, VASP, WNT5A, WWTR1, YAP1

Column: NIHMS1870531-supplement-9.xlsx-Young_GTN_IPA-Unnamed_25
Caption: to the hallmarks of aging, such as protein homeostasis and senescence (Figure 6A and **Table S7**)
Genes (19): MAP2K2, MRAS, PIK3R1, PLCD3, PPP3R1, PRKAR1A, PRKCD, RAC1, REL, RRAS2, SMARCA2, STAT5A, SYNJ2, TP53, TP53RK, TRAF2, WNT5A, WNT9A, YAP1

Column: NIHMS1870531-supplement-9.xlsx-Young_GTN_IPA-Unnamed_26
Caption: to the hallmarks of aging, such as protein homeostasis and senescence (Figure 6A and **Table S7**)
Genes (16): MRAS, PDE3A, PDGFA, PLCB4, PPP3R1, PRKAR1A, PRKCD, PRKCQ, RAP1A, RRAS2, S1PR3, SERPINE1, TBC1D1, TGFB3, WNT5A, WNT9A

Column: NIHMS1870531-supplement-9.xlsx-Young_GTN_IPA-Unnamed_27
Caption: to the hallmarks of aging, such as protein homeostasis and senescence (Figure 6A and **Table S7**)
Genes (16): PAK4, PDE4B, PIK3CD, PPP3R1, PRKAR1A, PRKCD, PRKCQ, RAC1, RPS6KA5, SMAD7, SPHK2, TP53, TRAF2, TRIM24, UTS2R, WNT9A

Column: NIHMS1870531-supplement-9.xlsx-Young_GTN_IPA-Unnamed_28
Caption: to the hallmarks of aging, such as protein homeostasis and senescence (Figure 6A and **Table S7**)
Genes (9): PIK3CD, PIK3R1, PRKAR1A, PRKCD, PRKCQ, RAP1A, RRAS2, TGFB3, UTS2R

Column: NIHMS1870531-supplement-9.xlsx-Young_GTN_IPA-Unnamed_29
Caption: to the hallmarks of aging, such as protein homeostasis and senescence (Figure 6A and **Table S7**)
Genes (10): PIK3R1, PRKCQ, PTPN4, RAC1, RAP1A, RPS6KA5, RRAS2, SERPINE1, TP53, VTN

Column: NIHMS1870531-supplement-9.xlsx-Young_GTN_IPA-Unnamed_30
Caption: to the hallmarks of aging, such as protein homeostasis and senescence (Figure 6A and **Table S7**)
Genes (7): PLCB4, PSMD14, RAP1A, REL, RRAS2, S1PR3, SMARCA2

Column: NIHMS1870531-supplement-9.xlsx-Young_GTN_IPA-Unnamed_31
Caption: to the hallmarks of aging, such as protein homeostasis and senescence (Figure 6A and **Table S7**)
Genes (7): PLCD3, PRKAR1A, RAC1, REL, RPS6KA5, STAT5A, TP53

Column: NIHMS1870531-supplement-9.xlsx-Young_GTN_IPA-Unnamed_32
Caption: to the hallmarks of aging, such as protein homeostasis and senescence (Figure 6A and **Table S7**)
Genes (9): PPP3R1, PRKCD, RAP1A, RGS2, RHOBTB1, RRAS2, SMPDL3B, SUMO1, UTS2R

Column: NIHMS1870531-supplement-9.xlsx-Young_GTN_IPA-Unnamed_33
Caption: to the hallmarks of aging, such as protein homeostasis and senescence (Figure 6A and **Table S7**)
Genes (7): PRKAR1A, PRKCQ, RHOJ, RRAS2, SERPINE1, TAB1, TGFB3

Column: NIHMS1870531-supplement-9.xlsx-Young_GTN_IPA-Unnamed_34
Caption: to the hallmarks of aging, such as protein homeostasis and senescence (Figure 6A and **Table S7**)
Genes (8): PRKCD, RAC1, RRAS2, S1PR3, SEMA4B, TAF3, TGFB3, TNS2

Column: NIHMS1870531-supplement-9.xlsx-Young_GTN_IPA-Unnamed_35
Caption: to the hallmarks of aging, such as protein homeostasis and senescence (Figure 6A and **Table S7**)
Genes (8): PRKCQ, RAP1A, SEMA5A, SERPINE1, SIX1, TAF5L, TP53, VASP

Column: NIHMS1870531-supplement-9.xlsx-Young_GTN_IPA-Unnamed_36
Caption: to the hallmarks of aging, such as protein homeostasis and senescence (Figure 6A and **Table S7**)
Genes (8): RAP1A, REL, SMAD7, SMPDL3B, TGFB3, VASP, WNT5A, YWHAE

Column: NIHMS1870531-supplement-9.xlsx-Young_GTN_IPA-Unnamed_37
Caption: to the hallmarks of aging, such as protein homeostasis and senescence (Figure 6A and **Table S7**)
Genes (6): REL, RHOBTB1, TGFB3, TRAF2, UTS2R, WNT9A

Column: NIHMS1870531-supplement-9.xlsx-Young_GTN_IPA-Unnamed_38
Caption: to the hallmarks of aging, such as protein homeostasis and senescence (Figure 6A and **Table S7**)
Genes (6): RHOJ, RPS6KA5, TRPM7, TSC22D3, WNT5A, WWTR1

Column: NIHMS1870531-supplement-9.xlsx-Aged_GTN_IPA-Unnamed_4
Caption: to the hallmarks of aging, such as protein homeostasis and senescence (Figure 6A and **Table S7**)
Genes (106): ABCB10, ABCB4, ACAT2, ACVR1B, ADD3, ADH1C, ADRA1A, ADRB2, AGPAT1, AKT2, ANKH, ANXA5, ATF3, ATP6V0E1, AXIN2, BCL6, BET1L, BMAL1, BMPR1A, BPNT1, BTRC, CACNB1, CAMK2G, CCL11, CDC25A, CDC42EP2, CDK16, CDK7, CEBPB, CEPT1, CFL1, CHAC1, CHEK2, CISH, CITED2, CKB, CLDN12, CLIP1, CNTFR, COX4I2, CRAT, CSTF3, CUL1, DDX23, DLL1, DNAJA3, DNAJB4, DOK7, DPM1, DUSP8, DVL1, DYRK1B, ELF3, FECH, GCK, GEN1, GGH, GLUL, GNG11, GPD1, GPT2, GSK3A, GSS, HEXB, HIF1A, HMGB2, HSP90AA1, HSP90B1, HSPB1, IL15RA, IL36R, IP6K3, JARID2, JUN, KAT5, KPNA2, LMNB2, MAP2K6, MAT2A, MBLAC2, MET, MOCS3, NAGK, NOCT, NT5C, NUDT18, OCRL, PARP3, PDIA3, PIK3CA, PPAT, PPP1R3C, PRKN, PSME2, PTGR3, RAP1B, RBP1, SARS2, SH2B1, SLC27A3, SLC2A4, SMPD1, SP4, TAF1B, TIGAR, TNFRSF12A

Column: NIHMS1870531-supplement-9.xlsx-Aged_GTN_IPA-Unnamed_5
Caption: to the hallmarks of aging, such as protein homeostasis and senescence (Figure 6A and **Table S7**)
Genes (91): ACVR2B, ADRB2, AKT2, ANXA5, ATF3, ATP6V0E1, ATXN1, BCL6, BET1L, BHLHE40, BMAL1, BMPR1A, CACNB1, CAMK2G, CCL11, CDC25A, CDC42EP2, CDK7, CDKN2B, CEBPB, CFL1, CHEK2, CITED2, CLDN12, CLDN5, CNOT8, COPS7A, COX4I2, COX6C, CUL1, DNAJA3, DNAJB4, DNAJC11, DPF1, DUSP16, DVL1, EFNA1, ELF3, FOXO4, FST, GCK, GLUL, GNG11, GSK3A, GSS, GTF2B, HIF1A, HK2, HSP90AA1, HSPB1, HYAL2, IDH1, IL15RA, IL36R, JUN, KCNJ12, LIFR, MAP2K6, MAP3K10, MBOAT1, MET, MGMT, MYL6, NT5C, NUDT21, OCRL, PARP3, PARP8, PCYT1A, PDCD4, PDIA3, PICALM, PIK3CA, PPP1R3C, PPP2R2A, PSME3, RAP1B, RBP1, ROCK1, RPS6KB2, SDC4, SENP3, SEPSECS, SH2B3, SKIL, SLC27A3, SLC2A4, TAOK3, TDG, TNFRSF12A, UBTF

Column: NIHMS1870531-supplement-9.xlsx-Aged_GTN_IPA-Unnamed_6
Caption: to the hallmarks of aging, such as protein homeostasis and senescence (Figure 6A and **Table S7**)
Genes (81): ADRA1A, AKT2, BMPR1A, BTRC, CACNB1, CAMK2G, CARM1, CCL11, CDC25A, CDK7, CDKN2B, CEBPB, CFL1, CHEK2, CISH, CKS1B, CLDN12, CLDN5, CLIP1, COX6C, CSTB, CTSZ, DDIT4, DLL1, DNAJB4, DNAJC11, DPF1, DUSP8, DVL1, EFNA1, FAAP100, FAM20B, FOXO4, FZR1, GCK, GNG11, GPD1, GSK3A, HIF1A, HR, HSP90AA1, HSP90B1, HSPB1, IL36R, JUN, JUNB, KEAP1, MAP2K6, MAP3K10, MC5R, MET, MLST8, MYL6, NFIL3, NSMAF, NT5C, OCRL, PARN, PARP8, PDIA3, PIK3CA, PPP1R3C, PPP2R2A, PRKN, PTGR3, RAB7A, RAP1B, ROCK1, RPS6KB2, SCN2B, SENP2, SKA2, SLC2A4, SMARCAD1, SMPD1, TAF3, TIPARP, TNK2, UBC, UBTF, YES1

Column: NIHMS1870531-supplement-9.xlsx-Aged_GTN_IPA-Unnamed_7
Caption: to the hallmarks of aging, such as protein homeostasis and senescence (Figure 6A and **Table S7**)
Genes (77): ADRB2, ATF3, AXIN2, BCL6, BMPR1A, BTRC, CACNB1, CAMK2G, CCRL2, CDC25A, CDK7, CDKN2B, CEBPB, CFL1, CKS1B, CLDN5, CLIP1, CUL1, DNAJC11, DPF1, DUSP16, DVL1, ELF3, FAAP100, FKBP5, FOXO4, GCK, GLUL, GNG11, GSK3A, GTF2B, HIF1A, HSP90AA1, HSP90B1, HSPB1, IDH1, IL15RA, IL36R, IP6K3, JARID2, JUN, KAT5, KDM5A, KEAP1, LIFR, MAF, MAP2K6, MAP3K10, MC5R, MET, MLST8, MYL6, NOCT, NRIP1, NT5C, OCRL, PDIA3, PFKFB4, PIK3CA, PPP1R3C, PPP2R2A, PPRC1, PRKN, RAB7A, RAP1B, RGS2, ROCK1, SENP3, SLC2A4, SMARCA2, TAF4B, TBL1XR1, TLK2, TNFRSF21, TOP2B, TRIM24, YES1

Column: NIHMS1870531-supplement-9.xlsx-Aged_GTN_IPA-Unnamed_8
Caption: to the hallmarks of aging, such as protein homeostasis and senescence (Figure 6A and **Table S7**)
Genes (68): AKT2, BHLHE40, BTRC, CACNB1, CAMK2G, CCRL2, CFL1, CITED2, CSTF3, CUL1, DDIT4, DLL1, DPF1, DUSP7, DVL1, FOXO4, FZR1, GNG11, GSK3A, HIF1A, HK2, HSP90B1, HSPB1, IL15RA, IL36R, JARID2, JUN, KAT5, KCNJ12, KPNA2, MAF, MAP2K6, MAP3K10, MCRS1, MET, MGMT, MLST8, MYL6, NFE2L2, NOCT, NSMAF, NT5C, PARP3, PDIA3, PDXK, PIK3CA, PIM1, PPP1R3C, PPP2R2A, PSME2, RAP1B, RGS2, ROCK1, RPS6KB2, SDC4, SLC2A4, SMARCC1, SMPD1, SPHK2, SUMO3, TEAD4, TIPARP, TNK2, TTN, UBC, VPS41, WWTR1, YES1

Column: NIHMS1870531-supplement-9.xlsx-Aged_GTN_IPA-Unnamed_9
Caption: to the hallmarks of aging, such as protein homeostasis and senescence (Figure 6A and **Table S7**)
Genes (59): CACNB1, CAMK2G, CDK16, CEBPB, CIART, CLIP1, DPF1, DUSP8, DVL1, EFNA1, ELF3, FECH, FKBP5, FOXO4, GNG11, HERPUD1, HIF1A, HSP90AA1, HSPB1, IL36R, JUN, KEAP1, MAP2K6, MAP3K10, MET, MLST8, NDEL1, NFE2L2, NOCT, NRIP1, NSMAF, NT5C, OCRL, PARP8, PDIA3, PIK3CA, PIM1, PPARGC1B, PPP1R3C, PPP2R2A, PSME3, RAB7A, RAP1B, RGS2, ROCK1, RPS6KB2, TDG, TIAM2, TIFA, TIGAR, TLK2, TNFRSF21, TNK2, TOP2B, TTN, UBE2W, UCK2, WWTR1, YES1

Column: NIHMS1870531-supplement-9.xlsx-Aged_GTN_IPA-Unnamed_10
Caption: to the hallmarks of aging, such as protein homeostasis and senescence (Figure 6A and **Table S7**)
Genes (49): CAMK2G, CBX8, CCRL2, CDK7, CRY1, DVL1, GNG11, GSK3A, GTF2B, HIF1A, HSP90AA1, HSP90B1, JUN, MAF, MAP2K6, MAP3K10, MET, MLST8, MYL6, NFE2L2, NFIL3, NR1D1, NRBF2, NT5C, OCRL, PDIA3, PFKFB3, PIK3CA, PIM1, PLPP7, PPP1R3C, PPP2R2A, RAP1B, RASGRP3, RBP1, ROCK1, RPS6KB2, SDCBP, SEMA6C, SLC27A3, SLC2A4, SMARCA2, SMPD1, TSPAN4, TTN, UBC, WEE1, WWTR1, ZFYVE9

Column: NIHMS1870531-supplement-9.xlsx-Aged_GTN_IPA-Unnamed_11
Caption: to the hallmarks of aging, such as protein homeostasis and senescence (Figure 6A and **Table S7**)
Genes (39): CDC25A, CDKN2B, DBP, DVL1, FOXO4, GNG11, GSK3A, HIF1A, HIF3A, HSP90B1, IL36R, JUN, MAP2K6, MAP3K10, MC5R, MYL6, NFE2L2, NRIP1, NUDT21, PDIA3, PER2, PFKFB3, PIK3CA, PLPP7, PPP1R3C, PPP2R2A, RAP1B, ROCK1, RPS6KB2, SLC29A2, SLC2A4, SMARCC1, SMPD1, SPHK2, TAF3, TRIM24, TTN, YES1, ZBTB14

Column: NIHMS1870531-supplement-9.xlsx-Aged_GTN_IPA-Unnamed_12
Caption: to the hallmarks of aging, such as protein homeostasis and senescence (Figure 6A and **Table S7**)
Genes (31): CDKN2B, CHEK2, GNG11, GTF2B, HIF1A, HSP90AA1, HSPB1, JUN, MAP2K6, MAP3K10, MYL6, OCRL, PCBP1, PDIA3, PFKFB4, PIK3CA, PLPP7, PPP1R3C, PPP2R2A, PRKN, PSME2, RAP1B, RBP1, ROCK1, RPS6KB2, SLC2A4, SMPD1, TAF4B, TIPARP, UBC, YES1

Column: NIHMS1870531-supplement-9.xlsx-Aged_GTN_IPA-Unnamed_13
Caption: to the hallmarks of aging, such as protein homeostasis and senescence (Figure 6A and **Table S7**)
Genes (32): CEBPB, DVL1, GSK3A, HSP90B1, IL36R, JUNB, MAP2K6, MAP3K10, MC5R, MGMT, MYL6, NEDD4L, OCRL, PIK3CA, PITRM1, PPP1R3C, PPP2R2A, PSME3, RAB7A, RAP1B, RBP1, ROCK1, RPS6KB2, SAFB, SDC4, SENP2, SOX4, SRP72, STXBP4, STYXL2, TTN, WEE1

Column: NIHMS1870531-supplement-9.xlsx-Aged_GTN_IPA-Unnamed_14
Caption: to the hallmarks of aging, such as protein homeostasis and senescence (Figure 6A and **Table S7**)
Genes (28): CHEK2, GNG11, HSPB1, JUN, KEAP1, MC5R, MET, NFE2L2, PDIA3, PIK3CA, PMPCA, PPAT, PPP2R2A, PRKN, RAP1B, ROCK1, RPS6KB2, SLC2A4, SMARCA2, SNAP29, STYXL2, SYT11, TESK1, TLE1, TRIP10, UBC, WBP11, YES1

Column: NIHMS1870531-supplement-9.xlsx-Aged_GTN_IPA-Unnamed_15
Caption: to the hallmarks of aging, such as protein homeostasis and senescence (Figure 6A and **Table S7**)
Genes (21): ELF3, GSK3A, HIF1A, IL15RA, MAF, MAP2K6, MYL6, NRIP1, PIK3CA, PPP1R3C, PPP2R2A, PSME2, RAP1B, RPS6KB2, SMARCC1, STYXL2, TBL1XR1, TLE4, VPS41, WBP11, YES1

Column: NIHMS1870531-supplement-9.xlsx-Aged_GTN_IPA-Unnamed_16
Caption: to the hallmarks of aging, such as protein homeostasis and senescence (Figure 6A and **Table S7**)
Genes (17): FOXO4, HIF1A, HLF, IL15RA, IL36R, MAP2K6, MYL6, NRIP1, PIK3CA, PTPN4, RAB7A, RAP1B, ROCK1, TRIM24, UBC, WBP11, WWTR1

Column: NIHMS1870531-supplement-9.xlsx-Aged_GTN_IPA-Unnamed_17
Caption: to the hallmarks of aging, such as protein homeostasis and senescence (Figure 6A and **Table S7**)
Genes (15): FZR1, IL36R, JUN, MAP2K6, NFE2L2, PDCD4, PDIA3, PPP2R2A, RAP1B, ROCK1, RPS6KB2, SDCBP, SLC2A4, UBE2W, ZBTB16

Column: NIHMS1870531-supplement-9.xlsx-Aged_GTN_IPA-Unnamed_18
Caption: to the hallmarks of aging, such as protein homeostasis and senescence (Figure 6A and **Table S7**)
Genes (13): HBP1, JUN, MAP2K6, MLST8, PIK3CA, RAP1B, RGS2, ROCK1, SEMA6C, SLC2A4, SMARCA2, SPHK2, UBE3B

Column: NIHMS1870531-supplement-9.xlsx-Aged_GTN_IPA-Unnamed_19
Caption: to the hallmarks of aging, such as protein homeostasis and senescence (Figure 6A and **Table S7**)
Genes (10): JUN, MAP3K10, NFIL3, NRIP1, PIK3CA, RAP1B, ROCK1, SMARCC1, TTN, USP2

Column: NIHMS1870531-supplement-9.xlsx-Aged_GTN_IPA-Unnamed_20
Caption: to the hallmarks of aging, such as protein homeostasis and senescence (Figure 6A and **Table S7**)
Genes (10): MAP2K6, NR1D1, PDIA3, PIK3CA, RAP1B, ROCK1, TBC1D1, TTN, USP30, YES1

Column: NIHMS1870531-supplement-9.xlsx-Aged_GTN_IPA-Unnamed_21
Caption: to the hallmarks of aging, such as protein homeostasis and senescence (Figure 6A and **Table S7**)
Genes (6): NR1D2, PIK3CA, RAP1B, RPS6KB2, USP54, WWTR1

Column: NIHMS1870531-supplement-9.xlsx-Aged_GTN_IPA-Unnamed_22
Caption: to the hallmarks of aging, such as protein homeostasis and senescence (Figure 6A and **Table S7**)
Genes (6): NT5C, PPP2R2A, RAP1B, SMARCA2, TBL1XR1, TTN

Column: NIHMS1870531-supplement-9.xlsx-Old_GTN_IPA-Unnamed_4
Caption: to the hallmarks of aging, such as protein homeostasis and senescence (Figure 6A and **Table S7**)
Genes (100): ABAT, ABHD2, ABLIM1, ADAM17, ADAMTS1, ADCY7, ADH1C, AFDN, AGO4, AGPAT3, AJUBA, ALDH9A1, ARHGAP24, ARHGEF15, ATP1A1, ATP6V1A, BAG3, BCL2L11, BCL9, BHLHE40, BIRC3, BMAL1, BPGM, CACNB3, CASC3, CCL11, CCND2, CD27, CDC42EP2, CDH1, CEBPB, CNTFR, COL1A1, CRHR2, CSNK2A2, CXCL12, CYFIP2, DMPK, DNAJC1, DNM3, DNMT3B, DOK5, DUSP2, EBF1, EDNRA, EFNB1, EGLN3, ELK3, ENTPD1, ETS1, EXT1, F2R, FADS6, FOXC1, FZD10, GDPD1, GNA13, GOT2, GUCY1A1, HYAL1, IGF1R, IPO5, ITPK1, ITPKB, JAG1, JUN, KDR, MAP3K1, MAP3K5, MAVS, MICAL3, MLXIPL, MRAS, MYL1, NCK2, NFAT5, NFIL3, NFYA, NLRC3, NMRK2, NRP1, PADI2, PARP12, PFAS, PGM5, PIK3C2B, PIKFYVE, PLCL2, PLD1, PPARA, PPIP5K1, PPM1D, PPP1R3C, PRKAR1A, PRKCI, RARA, SLC27A3, SMPD1, STOM, THBD

Column: NIHMS1870531-supplement-9.xlsx-Old_GTN_IPA-Unnamed_5
Caption: to the hallmarks of aging, such as protein homeostasis and senescence (Figure 6A and **Table S7**)
Genes (90): ADAM17, ADCY7, ADH1C, AFDN, AGO4, AJUBA, AKAP12, ALDH9A1, AQP4, ARHGEF15, ARHGEF2, ATP6V1A, ATP8B1, BAG3, BCL2L11, BCL9, BIRC3, BMAL1, CACNB3, CCL11, CCND2, CDH1, CDH5, CEBPB, COL1A1, COL3A1, CRHR2, CSNK2A2, CX3CL1, CXCL12, CYFIP2, DNAJC1, DNM3, DTX4, DUSP2, EDNRA, EFNB1, ELK3, ENTPD1, ETS1, EXOC8, FKBP5, FZD10, GDPD1, GJA5, GNA13, GOT2, GUCY1A1, HSPB6, IDUA, IGF1R, IPO5, ITPKB, JUN, KDR, LSM11, MAP3K1, MAP3K5, MAP3K8, MARK1, MAVS, MCU, ME2, MMP14, MRAS, MYL1, NCK2, NFAT5, NUDT18, PARP4, PDCD4, PDE10A, PIK3C2B, PIK3CA, PIKFYVE, PLCL2, PLD1, PLXNB1, PPARA, PPM1D, PPP1R3C, PRKAR1A, PRKCI, RALB, SDC4, SLC27A3, THBD, UBE2H, VEGFA, WNT10B

Column: NIHMS1870531-supplement-9.xlsx-Old_GTN_IPA-Unnamed_6
Caption: to the hallmarks of aging, such as protein homeostasis and senescence (Figure 6A and **Table S7**)
Genes (75): ADAMTS1, AKAP8, ALDH9A1, AQP7, ARHGEF2, BCL2L11, BHLHE40, BPGM, CACNB3, CCND2, CDC42EP2, CDH1, CDH5, CEBPB, COL1A1, COL3A1, COL4A1, COL5A3, CRHR2, CSNK2A2, CX3CL1, CXCL12, EBF1, EDNRA, EFNB1, ENAH, ETS1, ETV5, F2R, FKBP5, FZD10, GNA13, GUCY1A1, HSPB6, IGF1R, INPP4B, ITPK1, JAG1, JUN, KCNMA1, KDR, MAP3K1, MAP3K5, MAP3K8, MRAS, MYH1, MYH6, NAPRT, NCK2, NFAT5, NFIL3, NRP1, PARP12, PARVB, PDE8A, PIK3C2B, PIK3CA, PIM1, PLCL2, PLD1, PPARA, PPP1R3C, PRKAR1A, PRKCI, RALB, RARA, RHOJ, SLC16A2, SNAI2, TEAD4, THBD, TIMP4, VEGFA, WWTR1, ZFP36L1
